Paper: PMC3963546
Source: Rummagene, which extracts columns of genes from supplementary tables. Genes are given as human symbols even where the study used another organism, and not in the table's order.

Column: gutjnl-2012-304351-s4.pdf-0-Gene_Symbol
Caption: Web supplement
Genes (29): GAPDH, NOTCH2, ABCC2, S100A6, ANXA3, JAG1, LAMC2, VASP, PROM1, MTSS1, HPRT1, JAG2, LAMB1, TACSTD2, HNF4A, RAB27B, GSTP1, KRT7, IQGAP1, KRT19, B2M, RPL19, RAB25, NOTCH1, PDGFRA, CTBP2, IQGAP2, NOTCH3, TLCD3A

Column: gutjnl-2012-304351-s4.pdf-1-LAMB1
Caption: Web supplement
Genes (7): IQGAP2, GAPDH, IQGAP1, RPL19, LAMC2, HPRT1, B2M
